Gene lists read by software from the paper's tables and supplementary files (Rummagene). Names were converted to human gene symbols, whatever the organism studied; row order is not kept.

Genes (14): TPM1 NPC1 ACTG2 POLR1C PHEX PCDH19 NF1 RET GABRA1 NEB CELSR1 ARID1B KCNQ2 ABCC8
Column: 41525_2018_49_MOESM1_ESM.docx-0-Causative_Gene
Caption: Most probands were term births with normal weight (Table **1**)  Supplemental Material File

Genes (15): GABRA1 SERPINA1 RET PCDH19 ABCC8 CELSR1 TPM1 NPC1 ARID1B KCNQ2 JAG1 NEB PHEX POLR1C ACTG2
Column: 41525_2018_49_MOESM1_ESM.docx-2-Gene_s
Caption: Most probands were term births with normal weight (Table **1**)  Supplemental Material File

Paper: PMC5884823
